Paper: PMC9433436
Gene lists read by software from the paper's tables and supplementary files (Rummagene). Names were converted to human gene symbols, whatever the organism studied; row order is not kept.

Column: 41467_2022_32843_MOESM7_ESM.xlsx-Supp_Figure_2c-Position
Genes (11): C2, C3, C4A, C5, C6, C6orf47, CD1A, CD4, CLIC1, PRB3, SLC25A5
